Paper: PMC9958131
Gene lists read by software from the paper's tables and supplementary files (Rummagene). Names were converted to human gene symbols, whatever the organism studied; row order is not kept.

Column: 41467_2023_36620_MOESM5_ESM.xlsx-1_BSH_Fibrinogen_Proteins-Gene_Symbol
Caption: features of MHC class II processing20 and is sufficient to generate immunodominant peptides from autoantigens2**1**  Dataset 1
Genes (23): A2M, ACTB, ALB, C3, CASP14, CTSB, CTSH, CTSS, ECM1, F13A1, F13B, FBLN1, FGA, FGB, FGG, FN1, GPX3, NPC2, PADI2, PADI4, S100A7, VIM, VWF

Column: 41467_2023_36620_MOESM5_ESM.xlsx-3_BSH_Vimentin_Proteins-Gene_Symbol
Caption: features of MHC class II processing20 and is sufficient to generate immunodominant peptides from autoantigens2**1**  Dataset 1
Genes (59): ACO2, ACTB, ACTG1, ACTG2, ALB, ALDOA, ASPRV1, ATP1A1, ATP1A2, ATP1A3, ATP1B1, ATP5F1A, ATP5F1B, CALM2, CAMK2A, CIROP, CKB, CKMT1A, CLTC, CTSB, CTSH, CTSS, DHH, DPYSL2, EEF1A1, ENO2, FGA, FGB, FLT3LG, FN1, GAPDHS, GNAO1, GNB1, H4C1, HSP90AB1, HSPA8, IFNA21, IHH, KRT81, LDHA, LGALS7, MBP, MYH6, NSF, NUFIP2, PADI2, PADI4, PLP1, S100A7, S100A9, SNAP25, SNCB, SPTAN1, TUBA1B, TUBA4A, TUBB2A, TUBB4A, VIM, YWHAZ

Column: 41467_2023_36620_MOESM5_ESM.xlsx-5_BSH_hnRNP-A2-B1_Proteins-Gene_Symbol
Caption: features of MHC class II processing20 and is sufficient to generate immunodominant peptides from autoantigens2**1**  Dataset 1
Genes (29): ALB, ARG1, ATP1A3, CALML5, CASP14, CSTA, CTSB, CTSH, CTSS, CTSZ, DSP, FABP5, FLG2, GAPDH, H4C1, HNRNPA1, HNRNPA2B1, KRT1, KRT10, KRT2, KRT9, PADI2, PADI4, POTEF, SERPINA1, TGM3, TUBA1C, TUBB2A, TUBB4B

Column: 41467_2023_36620_MOESM5_ESM.xlsx-7_Trypsin_Cit-mapping_Proteins-Gene_Symbol
Caption: features of MHC class II processing20 and is sufficient to generate immunodominant peptides from autoantigens2**1**  Dataset 1
Genes (215): A1BG, A2M, ACAT2, ACTA1, ACTB, ADAMTS13, AGT, AHSG, AK2, ALB, ALDOA, AMBP, AMH, ANXA1, ANXA2, APOA1, APOD, APOE, APOL1, ARG1, ATP5F1A, ATP5F1B, AZGP1, BLMH, BMP4, BMP5, C1QA, C1QB, C1QC, C3, C4A, C4B, C4BPA, C5, CALML5, CASP14, CAT, CCL28, CCT2, CCT6A, CDSN, CFH, CFHR4, CFHR5, CFI, CLU, CP, CPN1, CPN2, CSTA, CTSV, CUL3, CXCL8, DCD, DDB1, DEFA1, DES, DGKI, DSC1, DSC3, DSG1, DSP, ECM1, EEF1A1, EFEMP1, EFTUD2, F13A1, F13B, FABP5, FBL, FBLN1, FBN1, FETUB, FGA, FGB, FGG, FLG, FLG2, FLT3LG, FN1, GAPDH, GAPDHS, GLDC, GLG1, GPX3, GSDMA, H2AZ2, H3-3A, H4C1, HBA1, HBB, HP, HPR, HPX, HRG, HRNR, HSP90AA1, HSPA1L, HSPA2, HSPA5, HSPA8, HSPB1, HSPD1, HSPG2, IFNA21, IGFALS, IGLL5, IL17B, JCHAIN, JUP, KATNA1, KNG1, KPLCE, KPRP, KRT1, KRT10, KRT13, KRT14, KRT16, KRT17, KRT2, KRT23, KRT28, KRT3, KRT31, KRT33B, KRT4, KRT5, KRT6A, KRT6B, KRT6C, KRT73, KRT77, KRT78, KRT80, KRT84, KRT85, KRT86, KRT9, LARP1B, LGALS3BP, LORICRIN, LYZ, MANF, MTOR, MYO6, NEFM, NOTCH3, NUDT21, ORM1, ORM2, OSBPL9, PADI2, PADI4, PIP, PKP1, PLG, PRDX1, PRDX2, PRDX4, PRPF8, PRPH, PRSS3, PSMC6, PZP, RBP4, RPL12, RPL8, RPL9, RPS15, RPS18, RPS23, RPS27A, RPS3, RPS4Y1, RPS9, S100A14, S100A7, S100A8, S100A9, SBSN, SERPINA1, SERPINA3, SERPINB12, SERPINB3, SERPINC1, SERPIND1, SERPINF2, SERPING1, SHH, SHQ1, SIN3A, SLC25A6, SPRR1B, SPTAN1, SUPT16H, TCP1, TF, TGM1, TGM3, TINAGL1, TOP1MT, TPM3, TTR, TUBA3D, TUBB, TUBB2A, TUBB4A, TXN, VIM, VTN, VWF, WDR5, YWHAZ, ZG16B
